Paper: PMC11023061
Gene lists read by software from the paper's tables and supplementary files (Rummagene). Names were converted to human gene symbols, whatever the organism studied; row order is not kept.

Column: SC-015-D3SC04933G-s001.pdf-1-Protein
Genes (6): FABP1 PPIA RIDA CA3 SOD1 RGN
